Source: Rummagene, which extracts columns of genes from supplementary tables. Genes are given as human symbols even where the study used another organism, and not in the table's order.

Genes (39): DDX3Y, ALOX5AP, HSD17B8, CPS1, CAV1, GLUL, SYNPO2, PADI2, IFI16, HLA-DRA, MNDA, S100P, CAND2, CTH, RNASE2, RPS4Y1, NCAM2, OAS2, MARCKS, RPL22L1, NMNAT3, NCAM1, CKB, ME1, PRXL2A, FDFT1, PLXND1, KYNU, PLD4, ALDH2, AKR1C2, HLA-DRB1, RAB6B, MYO1G, AKT3, TRIM72, IFITM3, SULT1A1, HLA-DRB5
Column: mBio.02574-19-sd001.xlsx-Interferome_Top_40_Downreg-Gene_name

Genes (39): UBE2V2, PUF60, IARS1, KATNA1, TALDO1, UVRAG, RANBP3, RFC2, SMARCC2, VPS52, SMG8, AKAP10, CCDC82, NCK1, RNF41, ANTXR2, CBFB, PUS7, RAB10, HP1BP3, LAMTOR3, INPPL1, PLCB1, CD82, SAP18, CERS5, RPL4, KARS1, MTIF2, MAT2B, TMPO, TK2, SUDS3, SF3B1, MACF1, ZNF93, PALD1, CLEC16A, FRG1
Column: mBio.02574-19-sd001.xlsx-Interferome_Zero-Change_40-Gene_Name

Paper: PMC6890990
